Gene lists read by software from the paper's tables and supplementary files (Rummagene). Names were converted to human gene symbols, whatever the organism studied; row order is not kept.

Genes (11): EBF3 KMT2A MED13L NLGN3 NR2F1 PHIP PUF60 SET SETD5 SMC1A TBL1XR1
Column: HUMU2025-4711663.nxml-Table_2-Gene

Genes (10): ANKRD11 ARID1B ARID3A ASXL1 CACNA1A CASK DDX3X EBF3 EFTUD2 EHMT1
Column: 4711663.f2.pdf-0-Unnamed_1

Genes (11): EMC1 EP300 IFIH1 KCNQ2 KMT2A MCM7 MED13L MIS18BP1 MYT1 NEDD4L NIPBL
Column: 4711663.f2.pdf-1-Unnamed_1

Genes (16): NIPBL NLGN3 NR2F1 NUP210 PHIP PIK3C3 POLD1 PUF60 RAI1 SCN11A SET SETD5 SMC1A STAG1 TBL1XR1 WDR18
Column: 4711663.f2.pdf-2-NIPBL

Paper: PMC12267970
